Source: Rummagene, which extracts columns of genes from supplementary tables. Genes are given as human symbols even where the study used another organism, and not in the table's order.

Genes (46): ACYP1 ADAM15 AGR2 AK4 APOBEC3B ATP11C BNIP3L CDC42EP1 CKS2 CYBA DCTN5 DHX33 ENG ENO3 ERAL1 FAR1 FPGS GSTK1 HIGD2A HMGCS1 ISG15 KPNA2 MAN1B1 MMACHC MORF4L1 MSLN MYPN NAPRT NKAP NSA2 PEG10 PLK1 PMF1 PRORP PTTG1 RBM3 RIOX2 SQSTM1 SYDE1 TGM2 TIMM8B TRAPPC13 TRIM29 TTC33 UBE2T WDR41
Column: mmc2.xlsx-TDvsCON-Unnamed_5
Caption: downregulated by more than 30% and 8 molecules were upregulated by more than 50% (**Table S1**)  Table S1. Global proteomics to screen potential molecules involved in oncogenic function of TRIM29

Genes (15): DDX3X DKC1 ELAVL1 FKBP4 GTF2F1 HNRNPD IGF2BP2 IGF2BP3 KHDRBS1 LSM11 MBNL2 QKI RBM47 TARDBP U2AF2
Column: mmc3.xlsx-RBP-Unnamed_5
Caption: that TRIM29 knockdown altered recruitment of RNA binding proteins (RBPs) DDX3X, ELAVL1, and FKBP4 (**Table S2**)  Table S2. Biotin pull-down using fragment of AK4 3’UTR by mass spectrometry

Paper: PMC8054099
